Source: Rummagene, which extracts columns of genes from supplementary tables. Genes are given as human symbols even where the study used another organism, and not in the table's order.

Genes (17): AKT1, ATP5F1B, CS, G6PD, GSR, GUSB, HIF1A, HK1, HK2, MAPK1, MYC, NFE2L2, NFKB1, SDHA, SLC2A1, SOD2, TRAP1
Column: 41419_2023_5572_MOESM6_ESM.docx-0-Gene_name
Caption: and 250 bp in size. A list of genes and primers is summarized in **Supplementary table 1**  Table S1

Paper: PMC9870916
